Gene lists read by software from the paper's tables and supplementary files (Rummagene). Names were converted to human gene symbols, whatever the organism studied; row order is not kept.

Genes (1095): TLR5 CXCL5 ME3 KCNA6 TLCD4 NELL2 TRIM21 SSC4D PLAU GPR17 DPP4 TPPP3 NMI SLC14A1 LGR5 ATP8B2 POLR3GL PMEL BNIP5 ROBO3 CDC50B CRISPLD2 MICALL2 GPR171 IFI44 TGM2 HSPB1 ZNF396 NEFM CD3G CLEC4E SGSM1 SLFN5 TRAF1 BATF2 MACROH2A2 HBA2 SLC2A5 KLRB1 TARM1 BTN1A1 TGFBR3 SMTNL1 ABCG1 HEPHL1 GEN1 FCRL5 MCEMP1 IRGM VWDE SORCS3 NR5A2 IFIT5 IL18R1 TRIP13 GRIK5 PPEF2 MT1F ITPKC AOC1 SAMD9L TAS2R19 CD209 FAM90A1 TP73 APBB1 P2RY10 SEMG1 NRCAM GYG1 ZWINT BST2 C1orf115 RMI1 TNFAIP6 OR2B6 HRH4 TNFSF10 IL1B LRRC17 MAP2K6 CRMP1 FBXL16 EPSTI1 BEND7 USP51 MYO1B TRIM22 CD84 PYCR1 CXCL11 FKBP5 IL7R LOXHD1 MYLK3 IKZF2 LGR6 CAMK4 AP3M2 GUCY2D ASIC1 PRR5L CD163L1 GPR19 MYO7A GBP6 OASL TAFA2 KY AGAP1 RSPH9 DSEL PARP9 CCNA1 DBNDD1 TLR3 OLFM1 BMX PI16 SKAP1 CD2AP TNFRSF25 KRCC1 ERLIN1 GSDMC HMGB2 OTOF SCRG1 IFI16 NAP1L3 TAS2R31 MOV10 ZNF429 MT1X MOCS3 CPA3 ADPRH ALDH1L2 LILRA6 IRGQ ALOX15B KRT73 SLC22A1 PI4K2A CD5 SYTL2 LEF1 APBA1 STAT1 CACNA2D3 NHLH1 IL5RA LCN10 PF4V1 TIGIT IL22 ZSCAN23 NLRC3 TNNC1 SAMD4A SLPI SLC29A1 ANKRD42 NBN TYMP SLC5A5 ZNF704 IRAK3 ATG9B BIRC5 APOL4 PASK TAF13 STMN3 RFPL2 FHIT PLEKHB1 PXYLP1 OSBPL10 SEMA4C TGM3 PIK3AP1 ZSWIM5 SLC5A9 CA6 C20orf203 CALCRL FSIP2 KIF21A STPG2 HPN RNF207 SEPHS2 ZNF230 CFAP97D1 SPEF2 COL10A1 SLC35F3 RUBCNL PARP12 PFKFB2 CDK20 SLC1A3 MMP19 NTRK1 PTPRM FCER1A RNASE1 EPHA1 THEMIS SPATA18 DLL4 SPINK9 FCRL2 PRRT4 GOLGA7B SIGLEC1 HLF MYBL1 ISM1 PRRG4 COL4A3 ELANE ZNF793 SEPTIN4 SAMD15 PARP11 XKRX ITGB8 KIF14 GBP3 HEXIM2 GPR174 HLA-DOB TDRD9 FRMD3 IL2RA CEP112 RASL11A JUP CNGA4 GBP5 MCOLN3 CYP1B1 DENND5B ZNF93 IRF7 PDE7B TENT5B PCLAF TAFA1 RGL1 TMEM116 EPCAM LGALSL FAAH2 GPT2 PML OLAH SHISA5 RAB3A DIAPH3 TNFRSF13B SFRP1 KIF5A TMEM60 KLHL8 AANAT DUSP8 DOK6 E2F8 FGF9 RUFY4 EYS SOWAHD DSP CCDC157 TPST1 C3AR1 IFI44L PRKCE KIAA1614 ADTRP MATK P3H3 MKRN2OS FHOD3 H2BC17 PLXDC1 MUC5B CD3D CACNA1I CD1E TMEM120B POU5F1 APOL2 KCNN3 MCHR1 NFATC2 VSIG1 PLK3 PAX5 HPD GNL1 H2BC5 CPNE5 MEDAG AXIN2 SCART1 MCM10 PLAAT5 SLC7A9 CLEC4D CYP7A1 SLCO2B1 CCR8 XAF1 CUX2 TRIM10 S100A7 KCNA3 ANO9 OSBP2 TNFRSF17 IFIT1 ANG UPB1 FMNL3 TRNP1 TRAFD1 RRP12 PKIA INHBB DOCK9 SLC8A3 ANKUB1 MRAS CDON DHCR24 ZAR1L VIPR2 CD79A TMPRSS6 TMEM178B JADE3 ASCL2 VLDLR GPRIN3 GCSAML MFHAS1 RBM20 ZAP70 EIF2AK2 IFFO2 CDC25A SDC1 CD8B ARL10 DCPH1 IFITM3 ISG15 NAP1L2 GM2A ZNF366 IL15 TSEN54 SMIM14 STXBP1 GAPT CYP11B1 EVL LYNX1 TCF7 LTBP3 EEIG1 GPRC5D B4GALT4 HESX1 TCEAL9 C3 HJURP CC2D2B FAM229B SPATS2L NWD1 ABLIM2 MYO6 HOOK1 SLFN12L TFF3 DTX1 PCNX2 TNFRSF13C CIMAP1B GALM BANK1 AMPD2 DHX58 TIAM1 TRIM5 COLGALT2 INPP4B PSMB9 SRGAP1 RRM2 ZFR2 LAMP3 ABCC11 GPR27 POLQ AZU1 RTP4 PRCD CDC25C PARP10 ZNF775 ARL4A APOL6 CCDC152 MTCL3 CDHR3 ARHGAP23 BCL9L SCN5A PNMA3 CCDC121 MORC4 KIFC1 MS4A2 ISOC2 HERC6 SH3PXD2B ICOSLG MTARC1 CACNA1A GLB1L3 PLTP MEOX1 CCNB1 FAM156A C14orf132 GPRASP1 SPINK8 CA12 NRXN2 KIF2C DNAH3 ZNF208 PTPN3 ALOX15 RGS1 ARHGEF37 KBTBD6 MZB1 ZNF853 GIMAP4 NETO1 SKA3 NPTXR COL4A2 TMIGD3 RDH12 CDCA3 DLGAP5 CLDN9 GRB10 JUN CCL23 TRAT1 EPDR1 CDHR1 TMEM204 RNF157 CORIN CDH24 MAP1LC3B2 IFI27 SUSD4 UBASH3A CAMK2N1 ACVRL1 SPC24 RCAN3 CCR9 STAC3 CD163 MT2A PLN TMPRSS11D SOCS5 MX1 GLRX RASGRF2 ELOVL4 TC2N DYRK2 TIFAB CD72 UGT2B28 IFI6 TRIM69 SLC36A3 DIRAS1 CD6 ALS2CL MCF2L RNF125 ACBD7 AMIGO2 HLX CD69 LGALS3BP ST14 KIF20A OLFML2A C1QC SAP30 MAB21L3 ADAMTSL5 TNNT3 CDK5R1 ZNF831 OXNAD1 ZNRF3 HPCAL4 TMEM140 COL9A2 STOML1 PRR16 SEZ6L COL4A4 GAMT BLK DBH CDC45 ZCCHC2 MS4A1 KLHL3 ZNF442 CFB ADAM12 TAS2R4 OLFM4 SESTD1 APOL1 UBAP1L GCSAM ZNF684 PLEKHG4 CD247 GATA2 C4BPA DMD SIGLEC8 TRIM6 DAAM2 CCDC85B FBXO6 CYSLTR1 TBC1D8 SOFU1 RIGI KIAA0040 ANKRD22 PIAS2 SERPIND1 CXCL8 SYNPO HTR6 LCK NFASC CCDC85C CABP4 C2 DHRS7B AURKB ANK3 CD24 INKA1 RSAD2 SLC51A NYAP1 KCNE5 KLHDC7B TSHZ2 TMEM8B ADORA2A C9orf152 H2BC15 IFIT2 RPH3A PLCG1 TRIM2 HPGD DRC8 TEX22 GDPD3 PEG10 SRGAP3 ZNF438 IGF2BP3 HBA1 SLCO4A1 OIT3 GCNT4 BUB1 TRABD2A TCN2 TIPE2 CFAP210 FN1 SBK1 ITK EXO1 MB21D2 COL6A1 DCST1 CD28 RMI2 SMARCD3 FIGNL2 RNF122 NPDC1 ARG1 EPHB2 CYP3A5 DUOX1 ASAH2B EPB41L5 EPGN BTN3A3 PRH2 ZNF443 ZDHHC15 DUSP4 ULBP2 H4C4 APBB2 ZNF844 CD2 GTSE1 CCR4 ZNF469 IFIH1 KCNC1 CD96 NOTCH4 CLIC5 ENPP3 MELK ABCD2 LY6G6C MYBL2 PLK1 EFNA1 NUDT16 PAQR6 PIPOX NT5DC2 OBSCN YES1 FOSB ZNF816 MAPT FZD1 ZNF540 SAMD9 ECE2 FAM124B GIPR CD8A RORC MATN1 CAPG PLSCR4 MACIR MCM2 BUB1B FRMPD3 TFCP2L1 KIF18B SLC45A3 MAJIN TXLNB NT5C3A CXCL9 ARMCX2 TMEM123 CMYA5 SLC16A10 IFIT1B GAREM2 AKR1E2 MTMR8 LDOC1 WNT10B GOLGA8B ZNF200 TEX29 AKAP12 VAMP5 GATA3 STAP1 RNASE3 GPRIN1 TMEM119 KPTN NTSR1 GPR15 HEMGN MAN1C1 PCDH1 HNRNPLL PNOC CXCL10 RORA CPAMD8 SDC3 H3C6 PTGDR2 MAOA AK5 FBXO39 AGRN CD40LG LRRN3 NFKBIZ NAT1 PHC1 HKDC1 PARP14 UBQLNL CDCA2 KCNA2 C11orf68 SRGAP2 JAG2 SFRP2 PHF11 RNF212 RASGEF1B GPR82 HTR1F ZBTB16 MARCHF3 IFNL1 L1TD1 MID2 NECTIN3 MSR1 GINS2 IRF2BPL C1QA HSPA6 CLEC9A CAVIN4 PCDH9 NPR2 SLC2A8 SH2D1A DENND11 MMP9 ANKRD31 PLVAP LRRN1 OR52N4 H2AC17 PANK1 MUC12 GZMM GPD1 KIAA1671 TBC1D4 CDC6 POU5F1B RNF222 LY6E THEM5 IGF1 ZNF608 VSIG4 MEIS2 CAVIN1 ZNF441 RNF144B NTNG2 THBS1 DHRS3 IFIT3 PHGDH ITM2C CYP7B1 HSD17B13 CCDC141 DCHS1 AIM2 LHFPL2 CHIT1 SLC4A7 SLC26A8 MEIKIN H2BC9 UACA SMPD3 DSCC1 TASL SLC12A1 MCAT THNSL2 IL21R H3C4 TDRD7 NMT2 KCNH2 ACVR1C MAP2 IGSF9B BTN2A2 YPEL4 CDC20 THEM4 ARL4C ETV7 ZBTB32 SLC4A9 SPTLC2 MZT2A RNF135 WDR17 ZNF483 CACNG8 VWA8 TPX2 C9orf40 TNFRSF9 COL6A2 CCNA2 FGFR4 BATF TIMP3 FAT4 CCDC136 CTLA4 RS1 ECHDC3 DUSP2 ANLN EDARADD ADAMDEC1 AJUBA SERPINE1 C12orf42 ZDHHC1 KRT72 ANKRD33B RASGRP1 FCRL1 EPHX2 TIMP4 ARHGAP42 HELZ2 IFITM1 TGM5 WNT5B FAM184A TMEM52B FLT3 IL18RAP RASGRP3 ANXA10 FOXC1 AMPH MAF AMN1 TAS2R10 MPO ENO2 RIMKLA ABLIM1 OAS2 EGR3 UGT2B11 HDC TESPA1 HMCN1 ADAMTS5 CHMP5 ZDHHC19 P2RX5 ACSM3 ZBED2 TEX14 TPTEP2-CSNK1E RGS16 BTN3A1 CYSLTR2 KL ORC1 PLCXD2 LMF1 UBE2C PATJ DOK4 CYTL1 C1QB INHBE GINS1 HERC5 LPO DTX3L HTR7 CR2 IL4 NEXN EGR1 ZNF573 PLSCR1 DDX60 KIAA1958 SNPH AGTRAP LRATD2 KIF5C PAWR TTC24 CDK1 ARHGAP29 FAP DHRS9 C16orf95 DUSP10 PLPP3 EDAR GPNMB TBXA2R BAMBI MAST4 MACROD2 NNMT FBXL2 DACH1 CAMK1G PLEKHH2 OCLN VNN1 PTPRN2 ZNF662 ZBP1 TLE2 PERP ADAMTS2 OAS1 CRTAM TJP3 GLDN KCTD7 SARDH KCNMA1 KLHDC8B RUMY2 ASPH FCGR1A TNF CMPK2 NEK10 LSMEM2 QNG1 TRPC1 NR4A2 ACO1 H1-0 EREG POU2AF1 BLNK APOBEC3A FBLN7 CCR3 CD200R1 DDAH2 IL23A SERPING1 PAPPA TERB2 EBF1 CXCL3 CES1 SSPN SLC8A2 SDC4 GBP4 FMN1 SKA1 GLMP PSTPIP2 IGLL5 CEACAM1 RNASE2 CAPN13 C17orf100 AMIGO1 TCEA3 ACSL6 CCDC62 H4C8 SHCBP1 ICOS CD22 EVC LAP3 GGH USP18 DNAI4 FAM169A TRMT1L NUF2 BCL11B PZP NR3C2 KLF12 IL1R2 EPCIP ST8SIA1 CLMP DMC1 ESPL1 RASGEF1A SPATC1 ARMC12 KLHL14 OAS3 CTSG CNR1 SPOCK2 CDCA5 CD3E NSUN7 SP6 DCLK3 FAM174B SRBD1 ZNF860 INSR TROAP CPE CD19 GBP1 UBE2L6 TIMM10 ADAMTS10 POC1A DGKH ZNF496 HASPIN C17orf107 ADAM23 ADGRD1 PRKCA NAV2 MLLT3 SYNPO2 HBG1 RTKN2 WSB1 PTPN13 LMO7 JAKMIP1 DYNC2I2 BICDL1 DPF3 SLC22A15 NR4A1 NOXRED1 G0S2 C21orf140 TP53INP2 CARD6 SH2D2A MTUS1 KEL FAM153A IFI35 PLEKHS1 STAT2 PYHIN1 CAV1 C1orf226 PFN4 SALL2 LOXL1 DYNC1I1 TNK1 TIGD4 SYDE2 KCNE1 NRN1
Column: 43856_2022_83_MOESM5_ESM.xlsx-1st_2nd-Gene
Caption: attracted our attention as mutations (haplotypes) protective from severe COVID-19 had been identified in OAS1**3**  Supplementary Data 3

Genes (747): SLC37A3 PLPPR3 TRAPPC6A IER3 KIF7 RHBDL1 PPP1R10 ZNF222 IFRD1 GADD45A WDFY3 ACOX1 GADD45G MCEMP1 KLHDC8B DAGLA ZNF845 GUCY2C DHRS9 SLC25A37 CDA TACR1 FBXO32 ATAD3B RAB3C EPHB4 DDN CYP17A1 IGSF10 FILIP1L CYB5D1 RIN1 VASP GRWD1 BMX TMEM45B LYNX1 JMY TPST1 MTX1 FOXRED2 HSPA6 FXYD7 GADD45B TRPV5 JUN IL1RN GK MCRIP2 TEKTIP1 MBD3 XPO6 ACSL4 TRPM6 LYVE1 CR1 DAB2IP MICOS13 WDR81 BRME1 ZNF614 CFAP54 ROPN1L SLC22A4 DOHH TXN MYBBP1A FAM174C OLAH DHX37 NR1D2 SNX27 P2RY1 NXT1 COL6A2 DENND5A C12orf71 ITGA7 GPR84 KCTD21 CXCR2 KCNE1 PTGS2 ZNF524 RNASEL MGAM2 RPLP1 FASN TECPR2 PLD4 DYSF CREB5 CAPN13 ALOX5 GLT1D1 ADAMTS13 FAM174A C5orf58 MEFV HSDL2 PIP5KL1 MCMBP PCDHGC3 ALPK3 MLKL YIPF1 SLC5A6 FN3K HLF ST6GALNAC2 JAK3 C2orf81 GALNT14 SIPA1L2 AQP9 ARMH2 NDUFAF1 KAZN RDH12 PHTF1 BTNL8 GLRX TMEM169 MTARC1 P4HA2 FBXL5 SYN2 RHBDD3 FCER1G CCNJL NFKBIZ RBFOX3 DNAH14 BASP1 CEBPB MSTO1 SOFU1 PLXNA1 GLI1 ROMO1 RAB5IF CCDC50 LGALSL ANXA9 NOP10 RNF125 HAGHL KIF20B PLEK ZNF438 SLC33A2 MAP2K6 ZNF551 IL1R1 PTTG2 CD81 CYP4F3 CMYA5 PAPLN ALK MGAM SMAD7 KIF24 NLRC4 IFT56 DUSP1 BAZ1A TMEM272 NECAB1 C1QTNF7 RGPD3 TNFRSF9 SLC24A2 TMC3 GABRR2 TONSL NIBAN1 SRPK1 CLEC4E SHROOM4 BEST1 DEPTOR CHCHD5 XKR3 PRPH2 TMEM81 TREML2 SHOC1 UPK3A UBXN2B INHBE ACE2 USP36 RRP7A THBD RAB10 OASL ZNF331 CLEC1A ARHGAP9 BST1 MYO1E CFLAR MAPK14 TCL1A MCTP2 CDC6 KREMEN1 ADGRG3 PDE6A H3C4 NCF2 ICOSLG FTH1 B4GALT7 THAP7 HDAC9 ZNF579 ECSIT ABCB6 POLR3E KIAA0040 CST7 DPP7 POU5F1 CCDC154 CLMP CCDC85B P3H3 HLA-DPB1 SETBP1 N4BP3 H2BC21 PHPT1 SRGN KCNAB1 LGI4 UTP20 MXD4 H2BC18 NKPD1 GDPD3 MSL1 LTBP4 RMI2 RNF126 LMNB1 RAB20 HTATIP2 CASP5 F2RL1 TSPAN16 ITGAX COX7A1 EGR1 RASSF3 ZKSCAN2 CD300LD C14orf119 CROCC SYT17 TNFRSF10C DENND6B SPACA6 HCK UIMC1 KATNBL1 MUC5B HLA-DOA ADAT3 ZNF354A CHDH MSRB2 APOE PFKFB3 TMEM260 BCL6 RALBP1 ZSWIM4 NQO2 VNN1 SPINK8 RIPOR2 FCGR2B TSPYL5 EPS8 DDX54 SDK2 PTGER3 PEG10 TNFSF14 DKK3 PLSCR1 G0S2 NFKBIA ADM PLAU A3GALT2 FHDC1 TNFSF10 DHX34 IRAG1 SH2D4B RSPH14 SAT1 HLA-DPA1 NOC4L ETS2 ARHGEF10L ZNF230 NCF4 IRAK1BP1 NAMPT RPS15 ALPK1 FOSB ZDBF2 ANXA3 PNPLA1 RAB32 NFE2 KLHL25 ALOX5AP JMJD6 RNF24 DNPH1 MME IFI16 NHLH1 B4GALT5 SYT15 CC2D2A PROK2 PPDPF ZDHHC1 NABP1 STKLD1 DNAH17 ALPL MAB21L3 ZFAND2A ST6GALNAC3 KIAA0825 SLC26A8 TPRN OLFML2A ATP5F1D MEGF9 PACSIN1 TRIB1 NDUFB3 QPCT DUSP8 ST8SIA4 LY6G6C H3-5 P2RY11 FUOM ZNF200 TMEM216 SYDE2 STK32C DNAJB8 WLS NID1 STAB2 SYCE2 ARL2 APBB1IP DRC1 SHE ABHD3 CFAP92 CEP63 EGLN1 LRFN1 SH3BP4 CASP4 CLEC4D TMPRSS6 CH25H C1orf56 ZFP36 BEND7 ZKSCAN7 ACSL1 STAT5B FFAR2 DUS3L TMEM234 CEP19 GCM1 CYP11B1 KCNC3 IL1B CMTM2 TMEM185B MTSS2 ADGRD1 RALB IFNAR1 HIP1 ABHD12B SERPINA1 CORIN APMAP PXK SLC27A5 LOXL1 EPS8L2 KCNA2 CATIP PADI2 FCAR CFAP210 HP FPR1 PLB1 PRDM5 RPL36 SIGLEC5 CYSTM1 TMEM201 FRAT2 B3GNT7 GLUL LY96 NDEL1 SLC22A1 ST3GAL4 CLDN2 GOLPH3L CARD6 SEZ6L BNIPL SMOC1 NSUN7 SH3PXD2B NR1D1 KCNH7 PAK1 MAK SETD1A TOMM40 PLXNC1 GZMM SESN2 C1orf159 ANKRD22 LZTS3 CHSY1 HSD11B1L INSL6 SYT2 NPL MRC2 EEF2 NFIL3 FABP6 FCGR2A OLFM1 TLR5 RAB3D GNAT2 GLT8D2 CMTM1 OSCP1 MYO10 SLC9B1 MKNK1 PICALM PRAG1 HRAS CYP2S1 ADGRB1 HECW2 TGFA HAL GYG1 PPP1R15A SYP CA4 CHCHD6 PABPC3 RAB24 NUDT14 SLC2A3 FPR2 IL18RAP S100A8 LRRN1 LILRA6 MOSPD2 INSYN2B GPR141 NAIP SUPT20H RAI2 CPEB2 GRB10 TG PLXNB2 GPR143 SPOCK2 LRRC17 AMN1 HSPBP1 TAMALIN GIN1 P2RY4 BRAT1 SQOR C1orf74 DRC8 TCAF2 STX3 STEAP4 ADM2 CD1E LCNL1 AOC3 ZBED3 ASB15 SLC22A15 H2BC5 KCNJ15 IKBIP FAM110B LILRA5 INKA2 PRMT5 HLA-G GFRA2 SERPINB1 PGS1 TMEM236 FRMPD3 TREML4 RTN3 S100A12 CYP27B1 HRH2 SH3D19 GSTP1 HSPA12B FTCDNL1 MANSC1 NRDC COX16 ZNF497 DHRS12 NMI IER2 VNN2 GPSM1 DHRS13 DAPK2 UBE2C CENPB S100P FLOT1 FOS CYRIB LAMC1 CRISPLD2 CR1L ASPRV1 AIM2 SELP THAP2 NCR3LG1 TMEM134 KIAA0319 PLIN5 ZNF608 ATP2C2 HYCC2 COL8A2 PPL LTK DGAT2 LSMEM1 SPHK1 PPP1R3B DOCK4 PKD1 MMP9 SLC51A JAML HIVEP3 FCGR3B IGSF6 CBS ITGA1 TREM1 NOXO1 BCL2A1 COX20 LLGL2 CHRNA10 ELOVL4 NKG7 BAMBI PADI4 ISL2 HAUS4 NOB1 SLC7A5 FBXL13 VMP1 ABCG1 GREP1 PLAUR S100A11 PRR5 CXCL1 NR1I3 NDUFA11 ZNF322 MAP2K4 ABCA1 F5 ACOXL MARCKS MMP25 APOBEC3A CASP1 CEACAM3 CAPN10 NLRP12 PTPRCAP RUBCNL TSPAN4 PLBD1 FKBPL ELAPOR1 CLUH SULT1B1 F3 FCGR1A RIGI GPR160 SLC11A1 DNAAF11 COL9A3 TDRD9 MS4A4A SASH1 PTPRH MAPK13 USB1 RPS28 PDC BTG2 KRT23 PRRG4 CFAP410 LIMK2 MMP17 CHD5 TMEM71 POU4F1 HPS6 PYGL CELF3 FSTL4 IL4R HLA-DQA1 RNH1 SMARCD3 PPP4R1 ADIRF CARD9 WDR90 RRAS FGD6 BOP1 KLHL2 LIN7A TNFAIP6 RASL11A BCL3 HSPG2 AVIL PARP9 HAMP SERPINA11 PAK4 LCMT2 AMPH DDIT3 NHERF4 NMNAT2 ZNF14 STK3 ZNF469 MX2 TLR6 CARD16 CTU2 SELL OSTF1 CEACAM1 CFAP58 CKAP4 YIPF4 AURKA PLK2 CALHM2 NRBF2 AFF3 ING2 FAM20A GCA RSPH9 TAS2R40 TLR10 CSNK1A1L CACNA1E OOSP1 MNDA AOC2 GRPR EXOC6 TMEM132D DST JUP OSM RASGRF1 DDX60L THOC5 KCNJ2 DNAJC25 TGFBR3 CD177 PIP4P2 NT5C2 PEX11A TRMT61A TUBB2A FOXO3B TELO2 RBM47 CDK14 LITAF ESPN TMEM165
Column: 43856_2022_83_MOESM5_ESM.xlsx-2nd_3rd-Gene
Caption: attracted our attention as mutations (haplotypes) protective from severe COVID-19 had been identified in OAS1**3**  Supplementary Data 3

Genes (2312): NAA30 KPTN APOL1 DPH1 CD53 SRGAP3 RAB31 MBD3 MNDA GCSAM SEC14L2 ARHGAP27 GADD45A FAM169A CHCHD4 CABP4 RPL10 TBC1D8 H2AC6 TMEM86A MORC4 ZNF250 DUOX1 LRIG1 DDX24 SUPT20H SHROOM4 DENND11 WDR43 ASPRV1 RASGRP1 IKZF2 TLR8 ITGAM GOLPH3 SLC5A6 ALDH5A1 CNIH4 CENPV COX16 JMY OLFM1 DHRS3 SLFN12L TXK TNNT3 MYLIP SDK2 RNF126 CEACAM1 ZFP14 SPART ZNF354A SEC24D GNPDA2 ORAI3 H2BC9 CD1E TGFBR3 ZBTB5 NMRK1 MXD4 EXOSC4 SCART1 ST6GALNAC2 RNF185 PTGER3 DPH6 ZMAT2 CDCA8 CALHM2 OAS2 HMGB2 AKTIP TOR1A CKAP2L FAM8A1 MRPS31 C3AR1 RRS1 NLRC3 FCER1A ANP32A MAF BEST1 RPL38 CCPG1 C7orf25 H2BC21 MGA ACAD11 TOP1MT TLR10 SPINK8 ZNF570 YWHAH NOP53 BNIPL LPIN1 SFMBT2 AKAP5 KLRG1 IL15 COL9A2 RBP7 PTPRCAP UBAP1L TOR1B S100A9 DHRS13 C1orf115 TC2N CPT2 BEX2 SRA1 AK5 DIS3 SLC2A3 FRMPD3 NBR1 WSB1 MTR ATG9B CEACAM3 MYO6 CLDN20 SEMA4A CKLF RNF43 OPRL1 ESPN CFAP53 CYP2S1 GLDC SOCS7 RGL3 RRP15 STK3 CDR2 CARD6 MZT2A F2RL1 CHRNA10 FBXO38 MDFIC EPB41L2 ADGRG5 CLEC4E PRKCA ARHGAP29 ALOX15 EVC METTL8 NDUFB3 DHRS7B SYTL4 ALPL KBTBD6 CXCR2 CCDC141 IRF2BPL LRRN1 ING4 CYSTM1 MACIR TNFRSF1A MSRB3 DAPP1 PATZ1 CPLANE1 ZNF91 TMEM119 PAPSS1 NSG2 BCAS4 ZDHHC14 RGS12 PAPOLG EXOSC6 USP13 COL9A3 CAND1 NQO2 IPMK SKA3 ZBTB46 ARHGAP32 TNFRSF12A CPAMD8 SBF1 CKS2 NOL9 CTSW GUCY2C CACNA1A TMC6 MRPL4 DUSP2 FBXL5 TXNL4B NR3C2 SNPH NAIP CYP3A5 TLE5 DOCK10 PISD TUT7 BRIX1 ADCY4 PTPRS CYRIB C1GALT1C1 RPGRIP1L ETS2 PNPLA7 ADGRG3 PATL2 DNAAF11 SPTLC2 CXorf65 TMOD3 FPGS RIMOC1 FNDC3B ANKS6 CAMK2N1 GLT1D1 PDZD4 ITGA1 REPS2 KIF2C CERS4 LY96 LSMEM1 RNF10 BCL9L LCP2 TRPV5 HLA-B MKKS TRIM59 KCND1 CASP10 TMEM81 CCDC120 AP3M2 AKAP6 SIPA1L2 EPB41L5 ZNF519 SGSM1 SLC9B1 MME KIAA1958 DCPH1 FCAR GJB6 STARD10 IRF9 GIMAP7 MXD1 PRRG4 SLC26A8 HOMEZ PDE12 FBXO32 ZNF121 GIMAP8 RYR3 DDX60 PPP2R2B TMEM116 GLI1 KLHL2 CFAP68 NLRP12 PPP2R3C SARDH TSTD3P FAM117B TCEA3 KLHL3 NOB1 INSL3 FAM124B GOLGA7B DDX54 ADAMTS17 ARMC12 WDR75 RASGRF2 KPNB1 SLC4A7 HDAC9 TDP2 DOK6 SLC25A20 RHOH ST6GALNAC3 ZNF540 SYCE2 DAAM2 ENO2 RNF175 GCNT4 BAIAP2L1 CBS AKIRIN2 SMAD7 ZDHHC1 IFI16 GMFG GIN1 SYTL2 SMCO4 PARP12 PXK RACGAP1 PDCD10 AFG2A PAPLN TCF7 TFDP2 ZNF704 ZSWIM5 TLR5 CHD7 SLC27A5 GALNT12 CA11 PHF21A RNF207 USP18 ANKRD36B PRSS36 STARD9 C1QL3 LMNB1 TG MAGEE1 FAS DACH1 KCNJ15 TRAPPC6A CCER2 RBM47 LTK SLC16A5 MAP3K10 CRIP1 CCL5 BST1 KCNA3 POLR3GL RRP7A TNF ASB15 PRH2 GPR174 STYXL1 SHE USP45 SP1 WLS PAQR7 ALG10B ME2 CELSR2 SCNN1A TPST1 SLC39A10 C5orf63 ENHO RPL36A ZNF429 ST8SIA4 OAS3 GPR141 CLYBL CPA3 CNBP DDX51 ACBD7 ACOXL SH2D3A SMAD5 SCN1B SBF2 NOP10 TAP1 MANSC1 MATK AMIGO2 ATP8B2 KLHDC7B CCDC51 RPLP2 SEPTIN9 CEP70 SYT17 FAM20A CXCR6 IFITM1 PHLPP1 RRAGC PLCH2 NFE2 TNFRSF17 TMEM25 RHBDL1 JMJD8 CCDC17 KIF20B MARCHF3 M1AP APOBEC3B RNASE6 RAB3IP CHAD HABP4 CCDC62 TSPYL2 RPLP1 CHPT1 PRNP EVI2B ZNF827 SLC5A5 CYB5R5 COPB2 GFRA2 C10orf105 NR4A3 PYHIN1 TRPC1 KCNJ13 SAMSN1 STX7 CNR1 POU5F1B VEGFB SLC2A8 KLRB1 MGAM PRKCQ RALBP1 DGAT2 TSPAN4 KRCC1 HHAT PAXX PPP4R2 TMEM60 CENPB CD274 URB1 EPHA4 LAT2 TRABD2A CDK6 CYP11B1 CDC20 PAPPA CDK20 POU2AF1 PRR29 DOCK3 HSF2 VSIG10 ZNF662 LAMA2 MMADHC RRAGD CD177 FCGBP HJURP CCDC121 PLSCR4 LIN7A GAPT EFNA4 SEMA4F BMERB1 EDARADD ACOT9 KCNH7 CFAP92 EEIG1 ICA1L FKBP9 SIGLEC5 RPL3 RAD1 POLR1A SIRPB2 PHLDB2 CACNA2D2 IL21R PSMB8 STX6 GDPD3 NRDC SH3BP5L IFT81 GIPR CATIP VMP1 FUT7 CEACAM4 PTPRN2 MZB1 NCF4 ARLN MICA SUPV3L1 MFSD6 MS4A4A UGT2B11 MRAS BTN1A1 CHIT1 ATP6V0E2 GGACT PTCH1 FASTKD2 HIGD2A TSEN54 NAF1 CLEC4D RAB10 LTBP3 ZNF549 SCYL3 TTC21A ZNF366 IFNGR2 NMT2 PYGL CCDC38 SPOCK2 RPL12 SEMA4B LMNTD2 ADAM23 NSMF ABHD4 CD4 CTSF P2RY10 LGR6 GRINA PFKFB4 CEBPB BCL11B TRIM25 RGS14 PPEF2 CYSLTR2 JAK3 ZKSCAN7 NDRG2 KANTR PRKACB NFATC2 TRAF1 CASP4 SRBD1 CEBPZ FOXO3B CUTC PPP1R3D DOK1 TXN N4BP2 RYR1 CHD5 FAM209B TRIB1 MAPK11 SAMD10 RPS27A SLAMF1 RIPK3 C1orf159 RALGAPA2 A3GALT2 PLIN4 FKTN SIGIRR TVP23A ARL11 LSS SORBS3 TCN2 URGCP PFKL RPL36 S100A12 RNF144B ATP6V1E1 ZBED2 LRRC25 IFITM3 ZNF793 DHX58 NT5C3A TLR4 EML5 TNIP1 POLR3E MANF B3GNT7 RBMS1 PGLYRP1 LYRM1 ASH2L GARNL3 TMC3 IL2RB FNDC9 PRKCE GK LCK HFE KCTD15 MCEMP1 C2orf76 CLEC4A NEXN TMEM260 IL5RA RIGI CLTCL1 IFRD1 TTC3 ERGIC2 SLC22A4 MAP1LC3B2 ARHGEF9 BRI3 DMPK SNED1 CCNB2 LZTS3 RPTOR DNAJC1 ABHD3 ZAP70 KLHDC1 NEURL1 PLXNA4 DTX3 ABCD2 S100A6 HLA-C GPSM1 VASH1 MYBBP1A TTC1 GRB10 HPCAL4 PTPN4 WNT10B STMN3 NEK2 TMEM134 KCNH2 CMTM1 KRT23 PGD BATF2 EDAR HECW2 ENTPD1 THEM5 FASN PADI4 MCOLN2 MKNK1 TPPP3 ARPC5 PROK2 MCF2L CDH26 SHPRH HLF C1orf56 CRISPLD2 DOCK6 ANKRD36C SERHL2 SIGLEC8 TMEM245 IFIT5 SYN2 ASIC1 CHST15 FIGNL1 IL1RN DMWD CRADD S100A8 RTKN2 PATJ PIK3R1 REM2 CD81 SPACA6 BEND7 PCDHGC3 SELPLG ZC3H11A FOXP3 ARHGEF10L MTMR8 UBLCP1 FKBP5 SDHAF3 GRM2 GBP5 SYDE2 VIPR2 PLXNC1 MAP1LC3B TIGD7 NOXRED1 LILRA6 CYP2U1 SLC5A9 STKLD1 PIWIL4 KDM8 ACVR1C ZBTB21 CD96 EXPH5 CD5 MAK16 TP53I13 ZNF616 CEP63 LTBP4 FCGR3B DEPTOR SH3GLB1 RFX7 HRH2 PRPF40B BKGD RPL28 SEPTIN1 MAEA ARHGAP5 EIF3E NPTXR ZNF649 KIF18B H3C10 ZDHHC8 CASP1 YIPF1 CC2D2B CSTB PCLAF GPRIN3 CD1C OLAH ADCK5 ATP6V1C1 ACSL1 RPL18 PYGM SPATS2L IL18RAP OSBPL11 DDX60L OR2B6 PPP1R3B ARMCX5 SLC25A44 ELOVL4 ROBO3 PIK3C2B ARHGAP26 RORA MTBP HTR6 RIOK2 PLD4 RFTN1 TNFRSF25 CHD6 SRGAP2 NID1 COQ7 VAMP5 SLC25A36 GKAP1 NUDT16 AK1 FYB1 MKRN2OS GBA1 CCR7 SLC60A1 SLC22A16 KIF1B PPARG KIF5C GCSAML C2orf81 ADGRD1 POLB METAP1D PTGDR2 IP6K1 SH2D2A CRY2 ARHGEF11 FLT3LG HAUS4 WDR17 ZNF551 CD69 POLR1F IBA57 MYBL1 EREG SPRED1 TSNARE1 ZNF483 POLR1E DOCK9 GLIPR2 FAM153A RAB3D GYG1 SYP POTEE KATNBL1 AKAP12 SMIM3 EEF2 SPAG8 C3orf18 RMI2 PKNOX1 PAK1 NDRG1 BTG3 CARMIL2 CAPN5 MS4A2 UPP1 NATD1 SH3D19 GCM1 RNF111 FRAT2 H2BC12 NFIL3 CTLA4 PLN CCNJL H4C8 NMNAT1 MYBPC3 NUP35 FITM2 CD40LG CLIC1 HMGN4 TMEM120B YES1 CCDC88C SMAP2 ATN1 ZNF614 GTPBP2 ARL6 RRAGA TESMIN PLXDC1 JAG2 PIGBOS1 PLEKHH2 CLEC1A ADAMTS13 NUMB MAN2A2 SEMA4C ZNF445 EYS ZFAND2A EXT1 KIF21A SDR39U1 EEF1B2 ANXA3 MEGF9 CDC25A PHF10 NAB2 MORN3 YPEL4 SH2D1A NHLH1 RGS16 ASCC1 MCRIP1 ACSS2 NRCAM KCNE1 MGAM2 IFT56 PASK H3-5 ARHGAP9 MPLKIP NMI PAQR3 DVL1 SOS2 FGD1 HTATIP2 MRTFB RGPD3 SLC7A5 ZBTB10 TCN1 UBE2B DYNC1I1 NPFF CHIC1 SQOR MBNL2 AKT3 PRR5 FXYD7 CEP162 MTFP1 LACTB2 UBE2C FANCA OSCAR KCNC4 PRDM5 ADAMTS10 LIMK2 PDIK1L TSPO2 PPP1R10 ZBED8L DHX37 IWS1 EIF3L CAPZA2 STAT5B SESTD1 ITGA2 CLDN9 SLC4A4 KLF12 GALT PRR13 PPP4R1 SLC2A4RG MAFK DDX21 ARHGAP35 DDHD2 ARFIP1 MITD1 SKAP1 CCDC71L RNF130 PER3 VPS9D1 ZNF703 CMPK2 ZNG1F B4GALT7 SLC14A1 GPR160 IGF2BP3 LLGL2 IFIH1 VNN1 FAM110B CDH24 GOLPH3L TP53I11 NOP58 ZNF529 ZSWIM3 ZNF80 ADARB1 CSGALNACT1 TMEM8B FGR RPS20 SRPK1 H2BC11 RPL4 H3C4 TBC1D32 APBB1 RPL10A BTNL8 CYP1B1 BTN3A1 FHDC1 D2HGDH TRIM38 SOCS3 HELZ2 TMEM272 FAHD2B THUMPD2 PRAF2 SMPD4 WDR83 ORM1 C1orf162 MAST4 BBS5 DENND3 HP DUSP4 NLRC4 INHBE THOC7 BRMS1L MSRB1 SP100 TIGIT FBXO6 DNAH14 OSBPL7 C4BPA CA12 TAF7 DGCR6L MAK RNASE2 UBE2L6 MMP9 TMEM132D HASPIN BRF1 BUB1 EIF4E3 IRAG1 ZNF280B FAR2 METTL9 NR1I3 TIMM10 P2RY4 ATP1A3 FCER1G C1RL OXNAD1 ANKRD31 MPZ KIAA0319L CDC50B S100P SFI1 DNAI2 JMJD6 ZNF208 AMOT B4GALT5 HSPBP1 TCAIM LRG1 AVIL MANBA PDE4D LMF1 IGSF9B ZFP30 MXD3 PTK2B RASSF7 CNOT12 ZHX2 FABP6 OR52K1 DBF4 GCLM LEF1 PYCARD RAB13 FGFBP2 ESYT2 ZNF438 RAB40B HSD17B13 ACTN1 ACACB MCMBP TDRD9 PHLPP2 RNF125 PLCXD2 BICDL2 PGS1 TDRD7 TBC1D19 KLHL25 ZBTB33 HEBP2 HPF1 LRIF1 ZNF600 ZNF256 SLC35B3 SLA HTR7 TMEM185B SFT2D1 CHMP5 ZNF443 SP110 COLGALT2 GCA ZNF564 SHISA5 KCTD21 SIT1 BEAN1 ITGA7 CCDC152 AMIGO1 SYNE2 ZNF469 OAZ3 WWP1 RNF157 SHOC2 PAIP2B IRAK3 KAT6B E2F8 RTL6 THEMIS ABLIM1 SRR HK3 ANO9 MFHAS1 RPS14 PTPRM POMGNT2 SLC29A1 NOL11 PECR MLLT3 DCAF16 BRAT1 TUBA3D HSPB1 PRICKLE3 TRIM22 MPP7 ATRIP SLC41A1 PRMT7 PHC1 SLC46A1 MTFMT ZNHIT6 PACSIN1 GAREM2 NCR3LG1 CD3D LONRF2 CNKSR2 TRAFD1 PTPN13 ZCCHC2 SERPINA1 UBQLNL ACOX1 BTN2A1 ULK2 RNASEH1 RPL18A ZNF230 ZNF608 ZMPSTE24 PRDM8 DAXX CEP290 IRAK1BP1 ADGRB2 ADAM12 A2M GAS2L3 MMAA ALPK3 SNX10 CES1 IL11RA CDA MTX1 GALNT7 PDCD1 TMEM154 AK4 ADGRB1 YY2 SPACDR CR1 CD8B NUF2 CIRSR STAT4 ABCG1 LPIN2 KCNAB3 INPP4B CARD11 ZNF681 FAM53B ITPR3 GPM6B OSTF1 C5 ITPKC SCAI KLHL11 HLA-DOB APOBEC3A B4GALT4 TAS2R40 ZSWIM4 ZKSCAN8 CFAP251 STAT1 ZNF844 LDOC1 ZBED11 KCNJ2 TNFAIP6 RPS28 CREB5 ANKRD39 ADAT2 RNF213 AURKB IFIT2 SEPTIN4 HLA-DQA1 HEATR1 SERPING1 EPHX2 C9orf40 HERC5 SNX18 DPP7 LANCL1 JPT1 CDK14 HSDL2 ALPK1 EIF5A2 MMP8 SAMD9 ADM2 RNASEL HRH4 KICS2 CACNA2D3 SEPHS2 MAPK14 CDC25B APBA1 SLFN12 ZNF222 FUBP1 AMN1 ZNF69 CYP17A1 POU5F1 SARM1 CKAP4 BCL6 PLXNA1 CAPN10 MYO9A ST8SIA1 FAM133B TRMT61A HLA-DPA1 FGFRL1 MICAL3 SPNS3 HCLS1 ZNF396 ALMS1 GBP3 IKZF3 HMCN1 PLBD1 IER3 COL6A1 MMP25 ZNF567 USP36 MAN1C1 SLC4A10 SLPI RTEL1 RSPH3 PCNA MYL12A LYSMD2 TSPAN16 SLC51A CTNND1 HBA1 CFAP410 EFCAB12 GPR27 DUS3L DECR1 TNFSF13B HSPA1A HPD NEMP2 KIAA1328 MTMR3 CLEC1B MAP4K1 COA3 GBP6 TBKBP1 GPR82 KLLN ZNF799 STX11 TYW3 TMED8 CDHR3 PADI2 CRYBG3 LIPN AANAT DOCK4 CARD8 DRC1 ISG20 GLRX ARHGEF40 EEF1G CCP110 RPL35 TRMT1L PPP1R16B VPS72 IDI1 THAP7 XAB2 TRIM2 TNFSF14 LPCAT2 TSPAN18 GPRASP1 SLC22A1 ADHFE1 ITK GPATCH2 TROAP PLEKHG5 RAPH1 JAKMIP2 NAA15 ENGASE MBNL3 SELL FBXO36 CNGA4 NIPA1 PKD1 RNASE4 SETD1A NRIP2 MYBL2 ZXDA TNK1 TAMALIN ZNF200 TM6SF1 KIF3A NT5C2 FBLN7 FXN CR1L PDE7B MOB3C USB1 SLC9A8 ATG3 FLOT2 RNF122 SMPD3 CA4 ZC3HAV1 ASIC3 ZNF829 ACP6 SAMD9L CLMP ANG TRAF5 PTTG2 CACNG8 IL18R1 RASGEF1A NUB1 TRIM69 TBC1D4 KIAA0319 LGMN NMUR1 ACE2 CDHR1 BASP1 NELL2 NUP210 ARMC7 HAS3 FCGR1A FLI1 RIPOR2 SKA1 CYSLTR1 USP10 CST7 NAGK LOXHD1 LENG8 GTF2E1 MAP3K9 UTP20 MAPK13 MRPL51 SMTNL1 TMEM234 DNTTIP1 TUBGCP5 SBK1 ACTR5 TMEM169 SRFBP1 RAB7A RBCK1 PSTK ATP2C2 PITPNM1 MPRIP SHOC1 TPRN MSL3 HSPA6 TMLHE GEMIN7 EEF2K DUSP1 KCNE3 TYMP CACNB1 MOSPD2 SIRAL1 CCDC170 GSTA4 STXBP5 RASGRP4 RPS5 PLPP3 THEM4 IFI44L PHC2 NAV1 SLC35D1 ZNF486 ATP2B1 ZNF442 NKG7 HTRA2 TASL EIF2AK2 TIMP2 NUBP2 STEAP4 TXLNG SH3RF3 SNX9 NCF2 LILRA5 PDCD1LG2 SMARCD3 HLA-A DLGAP5 XKR3 JMJD7 LAMP3 BRCA1 NEU1 ITGA3 DYSF FAM228B RSPH9 PLD1 VSIG4 ZDHHC24 ADAR RHOT1 PIP5KL1 ZNF184 CROCC CEP126 NTRK1 TRIM46 ATG14 AMPH MBLAC2 ECHDC2 CEP55 TMEM165 TSNAX CSGALNACT2 DCTN2 ICOS TRIM21 DCAF12 PLXDC2 TMSB15B MBOAT2 PCMT1 PLSCR1 ECE1 ABCB1 EVL GRWD1 CAMK4 GIPC1 ZNF763 LILRB3 SLC3A2 ST3GAL6 PEMT PIPOX ADAMTSL4 LOC728743 PLEKHA1 NR1D2 GPR183 NBN ACVR2A PTEN DUSP8 LIM2 SIGLEC14 ALOX5AP CCDC102B LSR RCAN3 BTN3A2 CCDC28A TNFRSF10C KCNJ14 UPB1 SLC12A1 SDCBP SYNPO2 ZNF644 TPH1 STAT2 POLRMT CD63 SERAC1 CD58 EPSTI1 THRA SMIM14 ACO1 RAB32 CEBPD DCHS1 HNRNPLL STAT3 ZBTB9 ABITRAM CCR6 ADM TRIQK ADPRH TPTEP2-CSNK1E RSAD2 ITGB8 FTH1 CELF3 MTARC1 PLOD1 CLUH ABCA1 DOK3 DLG3 KREMEN1 MRPL38 NADK TECPR2 FBXL16 POR PEX5L MTX3 PNMA3 DNAH17 SRSF8 SCN9A GPR19 VEGFA CALML4 CD6 MOV10 RPH3A PSTPIP2 RNH1 EDEM2 STAB2 GPR162 SERPINB1 CD38 NDUFA11 PRUNE1 ABCE1 GDE1 KL BMX HYCC2 AGER H1-0 GADD45G PARP9 PI4K2A EPOR SFXN1 PPFIBP2 SULT1B1 USP51 PSME3IP1 PLCB1 SPINDOC ABHD17A ANKRD33B CCDC136 MAP9 COL5A2 PANK1 NTNG2 STARD5 ALS2CL KIFC2 ZNF512B LGALSL B3GNT5 POC1A E2F3 MIEN1 SESN3 MEF2A BCL2 NIT1 ZNF831 COL10A1 HBA2 PCP4L1 RRM2B BTN2A2 NCAPH2 KIF24 RAB20 UBASH3A STX3 MELK ZFP41 TTC39C SOFU1 GBP2 RAB24 FLCN IL1R1 TICRR MEFV CHCHD6 ZNF701 SLC36A1 GPR84 ZNF322 HAL CD55 PLEKHA5 HSD17B11 FRMD3 FRMD4A HSPA1L HERC6 PLEKHA6 MCTP2 EXO5 ABCC2 CTU2 RETN ESR2 SLC25A42 COL6A2 R3HDM4 CD300A RBM20 GPR171 KCNAB1 EXOC6 ENOSF1 LETM2 CLEC2B STOM FGD4 NSFL1C EIF3G RNASE1 C11orf68 DBN1 ABCB6 MACROH2A2 SYNJ2BP ARL4C IRF2 TM7SF2 CD8A GPR17 LY6E VNN2 UBXN2B EAF2 MARK2 MARCHF7 CSNK1A1L PPL GZMK MAMLD1 AGTRAP UGT2B28 ME3 PRKCD CD3E THBS1 SLC37A3 ASPH DYRK2 STK17A MRPS2 TUFT1 CC2D2A MYD88 MARCKS NDUFAF1 RTP4 RGS1 CYBC1 CRY1 TLR3 DYNC2H1 XAF1 PGAP3 GOLGA8B DIPK1A FSIP2 SUPT3H CFAP54 MCOLN3 SLC30A4 BNIP5 KPNA5 SNRPA1 IL10RB MID2 ARG1 ALOX5 IFI44 IL24 NPL ZNF331 RRM2 MAP2K6 TSEN34 FHIT ST6GALNAC6 HLX PARP11 SPTBN5 APOL2 PCBP4 KIAA1614 ACVR2B ZNF853 ZNF286A CBLB AVPR2 LMO7 ZFTA SIGLEC1 SPEG RAB33A MBIP CRTAM LYNX1 ZDHHC19 STS DHRS9 FADD IDH1 ZNF613 RTN3 BIRC3 TGFBI SNX27 LRATD2 OLFM4 RNMT PHF11 IFIT1 PRMT5 INO80B FAAH2 CDKN2B STXBP3 APAF1 NLRP6 HEXIM2 OSM BAZ1A B3GALT4 SAP30 NEDD9 TOX CBX1 BIK TIPE2 EXD3 ACSL4 SFMBT1 TMEM216 RARA SLC71A2 PZP DST DTNBP1 LYVE1 PLK2 SLC45A3 PLEKHB1 CD3G FAM156A MAT2B ABHD12B SH2D3C ALOX15B LRRC8C NSUN7 CSF2RB ZNF395 EGLN1 BICDL1 COQ3 NECTIN3 FLYWCH1 CDC45 TMEM71 ZKSCAN2 HDC ARL10 SGSM2 ZBP1 GGH CHIC2 TMEM273 KLHL8 MLKL PRKCZ SLC29A2 P4HA2 TNFSF10 SLC25A33 YIPF4 DDIT3 AP5B1 ZFYVE28 GATA3 SORCS3 ATP6V0E1 DHTKD1 CEP19 TMEM88 TANK GIMAP4 LY6G6C HNRNPA1L2 PLIN5 MCU AGAP1 H2BC17 INHBB KIAA1671 ZNF354C PIK3AP1 PDLIM7 RAB11FIP5 AIM2 ZC3H12B PATL1 BMP1 NEK7 VSIG10L GATA2 PIP4P2 ECHDC3 ST3GAL4 CFAP58 INTS6 TMEM204 UBE2R2 S100A11 DSEL OASL NCR3 LRRFIP2 ZNF213 F5 PRAG1 CHSY1 BIN1 CASP5 TUBB6 CARD16 ACAA1 PXYLP1 MAPK3 SRGN RPL5 DTX3L RAI2 PML CAPN13 TMEM120A AFTPH AGBL3 SCRG1 TMPRSS6 MIER3 LGI4 UBE2D1 ITM2A NAT1 WDFY3 MTCL3 RPL15 RAB27A DNAJC13 CCL27 RPS21 VIPAS39 ANKRD55 IFI6 FAM161A PLXNA3 HCK NOC4L KIF4A ERGIC1 VPS13A APBB1IP AXIN2 SLC11A1 STXBP1 MSRB2 DBP RNF149 UIMC1 RPLP0 RAD54L ZNF599 CHST10 MAP2K4 CFB OTUD7B HOOK1 SPATC1L TXLNB NABP1 CORO2A IFI35 ENPP3 ELAPOR2 PRKCH ETFBKMT LASP1NB QPCT MAB21L3 RUNX3 DDIAS WDR89 ETV7 CLIC5 ZBTB39 NOD2 CCR8 ADGRE2 P3H3 HACL2 TFAP4 KLHDC8B TGFA RPS8 TLE2 NEK11 PFKFB2 PACS2 H2BC18 RASSF3 PRR16 ZNF319 CCDC85C IER2 NAP1L2 CPEB2 AZI2 DPY19L2 FCRL2 SCML2 MX1 RALB PRX ZNF14 ARMH2 FCGR2A DHRS12 PRKAR1A TRAT1 VAV3 PLPP1 FCHO2 FBXL14 SACS IQGAP1 AQP9 SP140 JAK2 PNPLA1 RMI1 RPL19 FGD6 LAP3 ZNF573 FLOT1 ELK4 SLC25A37 SNAPIN LHX4 SLC16A10 CDC6 GAMT ZNF93 ST3GAL2 QNG1 FPR2 CD2 PLCG1 VSIG1 KIF20A ISM1 CCL28 TEF ZNF571 IL1R2 IL7R MXRA8 TSHZ3 SPON1 CCR4 TNFRSF13B TMEM140 CD28 KRT73 RAF1 BCL2A1 SH2D4B ERLIN1 GALNT14 FMNL3 IKBIP CYREN ENG H2BC5 DAPK2 STXBP4 SLC40A1 GALM ACSL6 IFIT3 NAMPT N4BP1 IGSF6 GCNA SDR42E1 CD247 ROPN1L NLRX1 ALG10 TRIM5 PIEZO1 PCNX2 C17orf100 CLEC10A TRAF4 FOXP4 CAB39 TESPA1 ALKBH8 FILIP1L C21orf91 PAQR6 SYNGAP1 NME8 MVD SLC22A15 CDC14A IFNAR1 RNF24 HIVEP3 ZNF684 GBP1 PKIA ZBTB20 DRC8 AURKA MCTP1 STAC3 TFE3 KCNA2 CUX2 GLUL ZMYND11 SNX20 TTC28 PPP2R5A CP ZNF117 RSBN1L ABHD14B SH3YL1 RNF145 FPR1 BTN3A3 SH3PXD2B ZNF275 SAT1 TUBGCP6 TIMM10B SLCO4C1 RASA4 GPRC5D ANKRD22 SLC25A39 YPEL3 RAB33B DGKE ANK3 BAMBI ZDBF2 SEPTIN8 STAM2 SIPA1L1 RNF135 USP46 IL17RA RFC2 KCNC3 CD59 VASP DAGLA TMEM178B C14orf119 RESF1 CAMKK2 CXCR1 AFG2B ADCY9 CACTIN AJUBA DDN RPS15 ZHX3 MX2 TFEB TMEM201 CCNA1 NRN1 NECAB1 EPGN GSPT1 TAF12 DDX31 SRXN1 TTC24 TMEM161A ZNF548 FN1 FOS ZBED4 SEZ6L CACNA1E GZMM DDAH2 DRAM1 TMCC3 CD163 C12orf57 LPAR2 PGM1 TIAM1 FAM151B ETS1 RNF13 PHTF1 GPR35 STK32C PARP4 DPP4 C1orf116 TSHZ2 PARP14 HTR2B E2F2 RTTN AAK1 TMEM91 RGS18 CD84 ZC3H12D ARV1 NSMAF CREG1 ZBTB25 RAB3C ADM5 HSPG2 FFAR2 PREB FKBPL TMBIM4 TRAPPC3 CFLAR DENND6B PLEKHG4 SERPINA11 SGCB RASL11A IL4R RPS6KA1 CACNA1I SPDYE3 C14orf93 DKK3 LHFPL2 EXOG FAM174A DHCR24 KIAA0040 FAT2 ASAH2B SHCBP1 OBSCN FBXO31 SMYD5 LRFN1 IFT38 CASD1 SAMD15 TLR6 C14orf132 KIAA0825 NRBF2 ZXDB OAS1 GRIN2C COL4A2 P2RY11 CTBS PIGL PANK2 ANKRD36 RPS19 PPAN PSMB9 ARRB2 ACSM3 FRAT1
Column: 43856_2022_83_MOESM5_ESM.xlsx-1st_3rd-Gene
Caption: attracted our attention as mutations (haplotypes) protective from severe COVID-19 had been identified in OAS1**3**  Supplementary Data 3

Paper: PMC9029844 (part 1 of 2)
